Source: Rummagene, which extracts columns of genes from supplementary tables. Genes are given as human symbols even where the study used another organism, and not in the table's order.

Genes (15): TCF3, SMARCA4, MYCN, CDKN2A, TBX2, SMAD7, E2F1, SREBF2, TP53, SREBF1, RXRA, GATA1, SMARCE1, GLI3, TP63
Column: 41598_2017_Article_7905.nxml--Transcription_Regulator
Caption: (TFs) using a list of differentially regulated genes between NBS and normal fibroblasts (Table **2**)  Regulation changes in transcription factors in NBS fibroblasts (Ingenuity® Prediction Tool)TP53CDKN2ASMARCA4SMARCE1TCF3Rb (group)GATA1TP63GLI3SMAD7SREBF1RXRASREBF2E2F1TBX2MYCN

Paper: PMC5548734
